Paper: PMC12434122
Gene lists read by software from the paper's tables and supplementary files (Rummagene). Names were converted to human gene symbols, whatever the organism studied; row order is not kept.

Column: fimmu-16-1662573.nxml-Table_1-Gene
Genes (17): CCL19 CCL22 CD19 CD22 CD37 CD79B CXCR5 FCMR FCRLA ICOS JCHAIN MS4A1 NIBAN3 RASGRP2 TCL1A TNFRSF13C XBP1

Column: DataSheet1.docx-0-Gene
Genes (21): CCL17 CCL18 CCL19 CCL2 CCL21 CCL22 CCL3 CCL4 CCL5 CCL8 CXCL10 CXCL13 CXCL9 ICAM2 ICAM3 ITGA4 ITGAD ITGAL MADCAM1 RIPOR2 VCAM1

Column: DataSheet1.docx-0-Gene_1
Genes (20): CCR5 CD200 CD38 CD4 CD40 CD5 CSF2 CXCL11 CXCR3 GFI1 ICOS IGSF6 IL1R1 IL2RA MS4A1 PDCD1 SDC1 SGPP2 SH2D1A TIGIT

Column: DataSheet1.docx-0-Gene_2
Genes (14): BCL6 CCL20 CD19 CD79A CD79B CD8A COL1A1 CXCR5 IL10 IL1R2 IRF4 STAT5A TNFRSF17 TRAF6

Column: DataSheet1.docx-0-Gene_3
Genes (15): APOE C1QA C7 CD52 CXCL12 DERL3 FCRL5 IL7R JCHAIN LUM MZB1 PIM2 PTGDS SSR4 XBP1

Column: DataSheet1.docx-0-Gene_4
Genes (20): ARHGDIB BIRC3 CCR6 CCR7 CD1D CORO1A CYTIP LAMP3 LAT LCP1 LIMD2 LSP1 LTB PLEK POU2AF1 PTPRC RCSD1 SELL TAGAP WIPF1

Column: DataSheet1.docx-0-Gene_5
Genes (20): ATP2A3 BLK CD22 CD37 CETP EIF1AY FBLN7 FCMR FCRLA IKZF3 IL16 NIBAN3 RAC2 RASGRP2 RBP5 SKAP1 TCF7 TCL1A TNFRSF13C VPREB3
